Source: Rummagene, which extracts columns of genes from supplementary tables. Genes are given as human symbols even where the study used another organism, and not in the table's order.

Genes (31): BCDIN3D, BDNF, CADM2, DNAJC27, ETV5, FPGT-TNNI3K, FTO, GNPDA2, GPRC5B, KCTD15, LINGO2, LRP1B, MAP2K5, MC4R, MTCH2, MTIF3, NEGR1, NRXN3, NUDT3, POC5, PRKD1, PTBP2, QPCTL, SEC16B, SH2B1, SLC39A8, STK33, TFAP2B, TMEM18, ZC3H4, ZNF608
Column: Table_1.XLSX-Speliotes_Score-Nearest_gene
Caption: Click here for additional data file

Paper: PMC8144328
